Paper: PMC5445201
Source: Rummagene, which extracts columns of genes from supplementary tables. Genes are given as human symbols even where the study used another organism, and not in the table's order.

Column: jptm-2017-01-12.nxml--Antibody
Caption: Systems, Tucson, AZ, USA. Details of primary antibodies used for IHC are shown in **Table 1**  Immunohistochemical panel with primary antibodies and dilutionsALK-1SMAMSAVimentinDesminEMACKMyogeninCD34CD21CD117H-CaldesmonTLE-1CD30CD15
Genes (9): ACVRL1, CD34, CR2, FUT4, KIT, SMN1, TLE1, TNFRSF8, TPO
